Paper: PMC3383540
Source: Rummagene, which extracts columns of genes from supplementary tables. Genes are given as human symbols even where the study used another organism, and not in the table's order.

Column: 1752-0509-6-28-S7.XLSX-SharedProteins-Topology_of_overlapping_differentially_expressed_proteins_in_the_cell_culture_and_clinical-derived_networks
Caption: confirmed by a series of in vitro perturbations including gene silencing and pharmacologic inhibition [**7**]  Additional file 7Table S5. Complete list of shared proteins from cell culture and patient derived networks  Click here for file
Genes (97): ACAT1, ACAT2, ACO1, ACY1, AHCY, ALB, ALDH1A1, ALDH2, ALDH6A1, ATIC, ATP5F1B, ATP5ME, ATP5PB, ATP5PF, ATP5PO, BHMT, CA2, CALR, CAT, CCDC50, COL6A3, COX17, COX5A, CPS1, CYB5A, CYCS, DCXR, DECR1, ECHS1, ECI1, EIF5A, ENAH, ENO3, ERP29, ETFA, ETFB, FGA, FGG, FKBP11, FTL, GLO1, GLUD1, GOT2, GSTK1, HADHA, HADHB, HIBADH, HINT1, HINT2, HNRNPA3, HNRNPDL, HSD17B10, HSPA1A, HSPA5, HSPA8, HSPA9, HSPE1, IMMT, MAT1A, MDH2, MTHFD1, NME1, NONO, PARK7, PDIA3, PDIA6, PFDN1, PGRMC1, PHGDH, PKLR, PRDX1, PRDX3, PRDX5, PRDX6, PRKDC, PSMA5, PSMC2, RPL17, RPL18, RPLP1, RPLP2, RPS10, RPS13, SDHB, SERPINA1, SFPQ, SFXN1, SHMT2, SNRNP40, SNRNP70, SOD1, ST13, TF, TPI1, TRIOBP, YWHAQ, ZC3H14

Column: 1752-0509-6-28-S9.XLSX-Sheet1-Shared_Bottleneck; 1752-0509-6-28.nxml--Symbola; 1752-0509-6-28-S10.XLSX-Sheet1-Topological_properties_of_shared_bottlenecks_in_both_cell_culture_and_clinical_networks
Caption: and the functional categories significantly enriched in each neighborhood are listed in (Additional file **9**)  Additional file 9Table S6. Functional enrichment of shared bottleneck neighborhoods  Click here for file
Genes (12): ATP5F1B, CALR, CYCS, ECI1, ETFA, GOT2, GSTK1, HSPA8, HSPA9, IMMT, RPLP1, YWHAQ
